Paper: PMC11954605
Gene lists read by software from the paper's tables and supplementary files (Rummagene). Names were converted to human gene symbols, whatever the organism studied; row order is not kept.

Column: wjon-16-02-161.nxml-Table_2-Gene
Genes (13): AKT1 ALK DDR2 EGFR ERBB4 FGFR1 FGFR2 FGFR3 NOTCH1 NRAS PTEN SMAD4 TP53

Column: wjon-16-02-161-s001.docx-0-NRAS
Genes (8): CTNNB1 DDR1 ERBB4 FGFR1 FGFR2 FGFR3 NRAS PTEN
